Paper: PMC9842679 (part 3 of 6)
Gene lists read by software from the paper's tables and supplementary files (Rummagene). Names were converted to human gene symbols, whatever the organism studied; row order is not kept.

Column: 41421_2022_490_MOESM11_ESM.xlsx-Pericyte-gene
Caption: differential expression was supported by pseudobulk RNA-seq analysis (adjusted P-value < 0.05, Supplementary Table **S10**)  Table S10
Genes (2260): A4GALT AACS AARSD1 ABCA7 ABCC2 ABCC4 ABCC5 ABCC9 ABCD2 ABCF1 ABCG2 ABHD12 ABHD17B ABHD18 ABHD3 ABHD6 ABI2 ABI3BP ABL1 ABLIM1 ABLIM2 ABR ACAA2 ACACA ACAD11 ACADVL ACAP3 ACBD4 ACKR4 ACLY ACOT11 ACSF2 ACSL1 ACSM6 ACSS2 ACTA1 ACTC1 ACTR1A ACVR1B ACVR2A ADAM22 ADAM23 ADAM28 ADAMTS15 ADAMTS2 ADAMTS5 ADAMTS6 ADAMTS9 ADAMTSL3 ADCK1 ADCY4 ADCY5 ADCY6 ADD1 ADD2 ADGRA3 ADGRB3 ADGRE3 ADGRG2 ADGRL1 ADH4 ADIPOR2 ADORA2B ADPRHL1 ADRA1A ADSL AFDN AFF1 AFMID AGA AGAP3 AGBL4 AGBL5 AGFG2 AGMO AGO2 AGPAT3 AGPAT4 AGT AGTR1 AHCY AHDC1 AHNAK AIPL1 AKAP10 AKAP19 AKR1A1 AKR1C3 AKT3 ALDH16A1 ALDH6A1 ALG10B ALOX12 ALPK2 ALX4 AMD1 AMELX AMY2B AMZ1 ANAPC16 ANAPC5 ANGEL2 ANGPTL1 ANGPTL2 ANGPTL4 ANGPTL8 ANKLE2 ANKRD1 ANKRD10 ANKRD2 ANKRD27 ANKRD31 ANKRD36 ANKRD6 ANKS1A ANKS1B ANKUB1 ANO2 ANP32B ANTXR1 AOAH AOC3 AOX1 AP1B1 AP2A1 AP2A2 AP3B1 AP3D1 AP3M2 APBA1 APBA3 APBB1IP APH1B APOBEC4 APOE APOLD1 AQP11 AQP7 ARB2A ARFGEF1 ARFGEF2 ARFRP1 ARHGAP15 ARHGAP23 ARHGAP26 ARHGAP29 ARHGAP32 ARHGAP4 ARHGAP44 ARHGAP45 ARHGAP6 ARHGEF1 ARHGEF10 ARHGEF10L ARHGEF12 ARHGEF26 ARHGEF28 ARHGEF40 ARHGEF6 ARHGEF9 ARID1A ARID3A ARIH2 ARL6 ARMC3 ARMC7 ARMCX3 ARMCX4 ARRDC1 ARRDC2 ARSB ARSD ART3 ASAP2 ASB10 ASB15 ASCC1 ASL ASPN ASPSCR1 ASTE1 ASTN1 ASXL1 ATAD3A ATAD3B ATAD5 ATF2 ATF7 ATG10 ATG4B ATL1 ATP1A2 ATP1B1 ATP2A2 ATP2B4 ATP5IF1 ATP5MC3 ATP5MF ATP8B1 AUTS2 AXIN1 AXL B2M B3GALNT1 B3GAT2 B4GALNT3 B4GALT1 BACE2 BAG4 BAIAP2L2 BANF1 BANP BAZ2A BBS9 BCAP29 BCAS3 BCKDK BCL11A BCL2L1 BCL2L11 BCL2L14 BCL6 BCL7A BCL9L BCR BDH2 BDP1 BEX3 BID BLM BMP2 BMX BNC2 BNIP3L BOLA2 BOP1 BORCS5 BRD3 BRD4 BRF1 BRINP3 BROX BTBD18 BTBD2 BTF3 BTF3L4 BUD23 C11orf65 C19orf53 C1QTNF7 C1R C1RL C1S C1orf105 C1orf122 C1orf54 C1orf56 C2orf42 C3 C3orf49 C3orf70 C4orf33 C6 C7 C9orf153 CAB39L CACNA1H CACNA2D1 CADPS2 CALCOCO2 CALHM2 CALML4 CAMK1 CAMK1D CAMK2D CAMSAP1 CAPN15 CARD19 CARM1 CASC3 CASQ2 CASTOR2 CASZ1 CATSPER2 CAV2 CBFA2T3 CBR3 CBY1 CC2D1A CC2D2A CC2D2B CCAR1 CCBE1 CCDC124 CCDC126 CCDC142 CCDC15 CCDC152 CCDC171 CCDC18 CCDC181 CCDC196 CCDC200 CCDC3 CCDC39 CCDC50 CCDC8 CCDC82 CCDC85B CCDC88A CCDC88B CCDC91 CCN2 CCNC CCND1 CCNT2 CCSER1 CCT4 CD163 CD164 CD200 CD248 CD2AP CD37 CD44 CD46 CD59 CD63 CD81 CD86 CD9 CDC42BPA CDC42BPB CDC42EP4 CDC50A CDH12 CDH19 CDH2 CDH20 CDH6 CDH8 CDIN1 CDK18 CDK5RAP1 CDK5RAP3 CDNF CDYL2 CEACAM19 CEBPD CEMIP CENPA CENPC CENPO CENPP CEP120 CEP128 CEP44 CEP57L1 CEP85 CERK CERS4 CES2 CFAP100 CFAP44 CFAP69 CGGBP1 CGNL1 CHKA CHMP1A CHMP6 CHRM2 CHRM5 CHST11 CHST12 CHST2 CHST7 CHST8 CHTOP CIRSR CLASP2 CLASRP CLDN18 CLDN20 CLEC11A CLEC2B CLN3 CLPTM1L CLSTN2 CLSTN3 CLUH CMKLR1 CNGB3 CNOT2 CNPY3 CNTN3 CNTN4 COBLL1 COCH COL10A1 COL14A1 COL27A1 COL5A1 COL7A1 COL9A1 COLEC12 COLGALT2 COMMD2 COMT COP1 COPE COPG1 COPS3 COQ2 COQ8A CORIN CORO6 COX19 COX4I1 COX5B COX6A1 COX7C COX8A COXFA4 COXFA4L2 CP CPE CPED1 CPHXL CPM CPNE1 CPNE5 CPQ CPSF4 CREBBP CRIP1 CRK CRKL CRLF3 CRLS1 CRTC1 CRYAB CRYBG3 CSDC2 CSF1 CSGALNACT1 CSNK1G2 CSRNP3 CTBS CTDSPL CTHRC1 CTNNAL1 CTNNBIP1 CTNND2 CTSL CTSO CTSS CTTN CTTNBP2 CUEDC1 CUL4A CUL4B CUX1 CXCL12 CXCR4 CXXC5 CYBB CYFIP1 CYP20A1 CYP3A5 CYP3A7 CYP4B1 CYP4V2 CYRIB CYSLTR2 CYSTM1 CYTH4 D2HGDH DAAM1 DACH1 DAP3 DAPK1 DAZAP1 DBP DCAF12 DCBLD2 DCLK2 DCUN1D1 DDIT4 DDX19B DDX39A DDX54 DDX56 DEAF1 DEF6 DEFB131B DENND1A DENND1B DENND3 DENND4B DENR DET1 DGKB DGKG DHFR2 DHRS3 DHRSX DHTKD1 DHX30 DHX33 DHX34 DHX37 DHX8 DIAPH2 DIMT1 DIP2B DIPK2A DISC1 DKK3 DLC1 DLG5 DMPK DMWD DNAJA3 DNAJB1 DNAJB6 DNAJC10 DNAJC11 DNAJC19 DNAJC5 DNAJC6 DNAJC7 DNAJC8 DNAJC9 DNM1 DNM2 DNMT1 DOCK2 DOK6 DPCD DPH1 DPP7 DPY19L4 DPYD DRAP1 DTNB DTX2 DUOX1 DYNC1H1 DYNC2H1 DYNC2LI1 DYNLT2 DYNLT3 DYNLT5 DYRK3 DYSF EARS2 ECM1 ECM2 ECSIT EDDM13 EDNRA EEF1A1 EEF1AKMT2 EEF1AKMT3 EEF1D EEF2 EEF2K EFCAB11 EFEMP1 EFHC1 EGFR EGLN3 EHD2 EIF1 EIF1B EIF2B2 EIF3A EIF3L EIF4EBP1 ELAVL1 ELF1 ELK3 ELL ELL2 ELMO1 ELMOD2 ELMOD3 ELOVL2 ELOVL4 EMB EML2 EML4 ENDOV ENO3 ENO4 ENSA ENTPD6 EP300 EPB41 EPB41L4B EPHA3 EPN1 EPS15L1 ERAP1 ERBB2 ERBB4 ERCC6L ERCC8 ERGIC2 ERMARD ERMP1 ERRFI1 ESR1 ESR2 ESRRA ESRRG ETV1 EVI2B EXOC4 EXOSC8 EYA2 EYS EZH1 EZR F13A1 F2R FAAP100 FAH FAM107A FAM107B FAM110B FAM120AOS FAM135A FAM184A FAM184B FAM185A FAM193A FAM193B FAM204A FAM216A FAM217A FAM222B FAM234B FAM50A FAM53B FAM81A FAR2 FARP1 FAS FAT1 FAU FBLIM1 FBLN5 FBN1 FBRSL1 FBXL13 FBXL19 FBXL2 FBXO17 FBXO3 FBXO32 FBXO34 FBXO40 FBXO42 FBXW10B FCGR2A FCGR2B FGD2 FGF1 FGF12 FGF18 FGF2 FGFR1 FGFR4 FGGY FHIP1A FHL1 FHL2 FHOD3 FIRRM FKBP5 FKBP8 FKTN FLOT2 FLT1 FLVCR2 FMN1 FMNL2 FMNL3 FMO1 FMO5 FNDC5 FOSL2 FOXK2 FOXO3 FOXO6 FOXS1 FPGS FPGT FRAS1 FRMD4A FRMD4B FRMD5 FRY FRZB FSD2 FSIP2 FSTL3 FTL FXR2 FYB1 FZD1 FZD4 FZR1 GAB2 GABARAPL2 GABRB1 GAK GALNS GALNT14 GALNT15 GALNT16 GALNTL6 GAPDHS GAREM1 GARNL3 GAS7 GATAD2B GATD1 GBGT1 GBX1 GCC2 GCFC2 GCLM GCNA GCNT1 GCNT2 GCNT7 GDAP1L1 GDAP2 GDF11 GET3 GFOD2 GFRAL GGA2 GGA3 GGCX GGT5 GIGYF1 GIPC2 GIT1 GJB7 GLDN GLIPR1 GLIPR1L1 GLRA1 GLRX GLRX5 GLT8D1 GLUL GLYATL2 GLYR1 GMEB1 GMEB2 GMFB GMPR GNA11 GNB1 GNG11 GNG7 GNPDA1 GNPDA2 GNRHR GOLGA3 GOLGA6L4 GOLIM4 GOLM1 GOLPH3 GP1BB GP6 GPAT4 GPATCH1 GPATCH2 GPATCH4 GPBP1 GPC1 GPCPD1 GPD1L GPER1 GPKOW GPR161 GPR176 GPR18 GPR82 GPS1 GPSM1 GPSM2 GPT GRAMD4 GRB2 GRIK1 GRIK5 GRIN2C GRIPAP1 GRK2 GRK3 GRM3 GRM5 GRM7 GRM8 GRXCR2 GSR GTF2A1 GTF2F1 GTF2IRD1 GTF3C2 GTF3C5 GTPBP4 GUCY1A1 GXYLT2 H2AC6 H3-3B HAUS1 HCK HCLS1 HDAC6 HDAC7 HDGFL2 HDHD5 HDLBP HEATR3 HECTD2 HECW2 HERC2 HERPUD1 HES1 HES4 HEXD HHATL HIBCH HIC1 HIC2 HIF3A HIPK2 HIPK3 HIVEP2 HLA-A HLA-B HLA-C HLA-DPB1 HLA-E HLTF HMGN2 HMOX2 HNMT HNRNPF HNRNPUL1 HOGA1 HOXB3 HP1BP3 HPF1 HRH1 HRNR HS3ST2 HS6ST2 HS6ST3 HSCB HSD11B1 HSF1 HSPA12A HSPA5 HSPA8 HSPG2 ICA1 ICMT ID3 IDS IFI27 IFI6 IFIH1 IFIT1 IFIT2 IFIT5 IFNGR2 IFT140 IFT52 IFT88 IGF2BP2 IGF2R IGFBP4 IGFBP6 IGFBP7 IGSF9B IKZF1 IL10RA IL18R1 IL1RAPL1 IL6R IL6ST IL7 ILF3 ILK IMMP1L IMPACT IMPG2 INAFM1 ING5 INPP5D INPP5K INPPL1 INSL6 INSYN2A INTS11 INTS12 INTS15 INTS6L IPO7 IQCH IQCK IQGAP2 IRAK3 ISCU IST1 ISY1 ITCH ITFG1 ITGA10 ITGA5 ITGB1 ITGB1BP1 ITIH5 ITM2B ITM2C ITPK1 ITPKC ITPRID1 IVD JADE1 JAM3 JPH2 JUP KAT2A KAT8 KATNBL1 KAZN KCNC1 KCND3 KCNH2 KCNIP2 KCNIP4 KCNJ13 KCNK1 KCNK6 KCNMB4 KCNN2 KCNQ1 KCTD13 KCTD2 KCTD20 KCTD5 KCTD8 KDM4B KHDC1 KHDRBS3 KHSRP KIAA0513 KIAA0825 KIAA0930 KIAA1328 KIF1C KIF3A KIF4A KIFAP3 KIFC2 KITLG KLC1 KLF12 KLF15 KLHDC3 KLHL18 KLHL22 KLHL25 KLHL26 KLHL29 KLHL31 KLHL36 KLHL6 KLRD1 KMT2B KMT2D KMT5B KPNA5 KRABD3 KRCC1 KREMEN1 KRI1 KY KYAT1 L3MBTL3 LAMB1 LAMTOR1 LAP3 LAPTM4A LARP1 LARS1 LATS1 LATS2 LCA5L LCP2 LDAH LDB3 LDHAL6A LDHB LDLR LENG9 LETM1 LGI4 LGMN LGR4 LHFPL5 LHX4 LIFR LILRB5 LIMA1 LIMD1 LIME1 LIMK1 LIN37 LIPI LMBR1L LMBRD1 LNPK LNX1 LONP2 LOXL4 LPAR1 LPAR6 LPCAT3 LPL LPP LRCH4 LRIG1 LRIG3 LRP2BP LRRC19 LRRC2 LRRC28 LRRC36 LRRC39 LRRC41 LRRC8A LRRN1 LRRN3 LRSAM1 LRTM1 LSM12 LSM7 LTBP4 LTO1 LUC7L LXN LY6G5B LYN LYPLAL1 MACROD1 MACROD2 MACROH2A2 MAD1L1 MAEA MAFB MAGED1 MAGED2 MAK MAMDC2 MAML1 MAMLD1 MAN1A2 MAN2C1 MAOA MAP2 MAP2K1 MAP2K2 MAP2K7 MAP3K14 MAP3K6 MAP3K7CL MAP9 MAPKBP1 MARK1 MARK2 MARK3 MASP2 MAST4 MAU2 MAVS MB MBD3 MBD5 MBNL3 MBOAT7 MCAM MCF2L MCF2L2 MCFD2 MCM10 MCM3AP MCRIP1 MDGA1 ME1 MED1 MED12L MED24 MED26 MED9 MEF2C MEF2D MEGF8 MEMO1 MEN1 MEOX2 MEP1B METAP1D METTL15 METTL22 METTL24 METTL25 METTL25B MFAP1 MFF MFHAS1 MFSD11 MGAT4C MGRN1 MGST1 MICAL1 MICAL2 MICAL3 MIDEAS MIER2 MIGA2 MIIP MINDY3 MINK1 MITF MKLN1 MKRN2OS MKRN3 MLANA MLF1 MLIP MLPH MLX MMP21 MMP24 MNT MOB3A MORC4 MPC2 MPIG6B MPP3 MPPED2 MPST MPV17L MRAS MRC1 MROH1 MROH8 MROH9 MRPL16 MRPL17 MRPL23 MRPL28 MRPL32 MRTFA MRTO4 MS4A4A MS4A6A MSH2 MSH3 MT-ND3 MTBP MTCP1 MTERF1 MTG2 MTHFD2 MTHFR MTMR2 MTMR7 MTSS1 MTUS2 MUS81 MUSK MVP MYADM MYBBP1A MYBPC3 MYH11 MYH6 MYL12A MYL2 MYL3 MYL4 MYLK3 MYO1B MYO1H MYO5C MYO9B MYOM2 MYRIP NAALAD2 NACC1 NACC2 NADK NANS NASP NAV2 NBPF26 NCAM2 NCF1 NCKAP1 NCKAP1L NCOA3 NCOA6 NDC1 NDC80 NDE1 NDN NDRG3 NDUFA1 NDUFA2 NDUFAF1 NDUFAF2 NDUFB11 NDUFS1 NDUFS4 NEBL NECAB1 NEGR1 NEK1 NEK10 NEK11 NEK6 NELFB NES NETO1 NEURL1 NEXN NFATC2IP NFATC4 NFIC NFKBIA NICN1 NINJ2 NIPA1 NIPSNAP3B NKIRAS1 NLGN2 NLN NMD3 NME7 NME9 NMNAT1 NMT1 NNMT NOL3 NOL9 NOM1 NOSIP NOTCH1 NOTCH2 NOTCH4 NPAS2 NPIPB3 NPL NPLOC4 NPPA NPPB NR1H3 NR2F6 NR3C1 NR3C2 NREP NRIP2 NSD2 NSMF NSUN3 NSUN4 NT5M NTMT1 NTN1 NTSR1 NUBPL NUDT12 NUDT6 NUF2 NUMBL NUTF2 NXPE3 OBSCN ODAD2 ODF2 OGDH OGN OLFM2 OLFML1 OLFML2A OMD OMG OPCML OPHN1 OPN1SW ORMDL1 ORMDL3 OSBP2 OSBPL2 OSBPL8 OSGEPL1 OVOL2 P2RY8 P3H2 P4HA1 P4HA3 PACRG PACRGL PACS1 PACS2 PACSIN2 PAFAH1B1 PAFAH1B2 PAIP2B PALD1 PALM PAMR1 PAQR3 PARP16 PARP9 PARVB PARVG PATJ PAX8 PC PCBP3 PCDH12 PCDH17 PCDHB16 PCNT PCOLCE2 PCP4 PCSK6 PCYOX1 PDCD11 PDCD1LG2 PDCD2 PDE11A PDE1A PDE4A PDE5A PDE7B PDGFC PDGFD PDGFRA PDHX PDLIM3 PDPK1 PDPR PDS5A PDZK1 PDZRN3 PEAK3 PEBP1 PELI1 PER1 PER3 PERM1 PEX2 PEX26 PEX5L PFKFB3 PGCKA1 PGGT1B PGR PGRMC1 PGS1 PHACTR1 PHAF1 PHF12 PHF14 PHF2 PHGDH PHKB PHLPP1 PHRF1 PHYHD1 PHYHIPL PID1 PIDD1 PIEZO2 PIGB PIK3AP1 PIK3CA PIK3R5 PILRA PILRB PIM3 PIP4K2B PITPNA PJA2 PKD1 PKD2L2 PKIG PKNOX1 PKNOX2 PKP2 PLA2G5 PLAGL1 PLAT PLAU PLCB2 PLCB4 PLCE1 PLCXD2 PLCXD3 PLD5 PLEKHA3 PLEKHA6 PLEKHA7 PLEKHH1 PLEKHH2 PLEKHM2 PLET1 PLIN5 PLP1 PLPP3 PLPP7 PLXDC1 PLXDC2 PLXNA2 PLXNA4 PLXNB1 PMP2 PNPLA6 POLD1 POLDIP3 POLE2 POLG2 POLI POLR2B POLR2H POLR3D POP1 POP5 POU2F2 POU5F1 POU6F2 PP2D1 PPARA PPFIA4 PPFIBP2 PPIA PPIH PPIL2 PPM1F PPP1CB PPP1R10 PPP1R12C PPP1R13B PPP1R13L PPP1R17 PPP1R1C PPP6R1 PPRC1 PPTC7 PPWD1 PRAM1 PRB1 PRCD PRDM16 PRELID2 PREX1 PREX2 PRICKLE2 PRICKLE3 PRKACB PRKAG2 PRKAR1B PRKAR2A PRKCB PRKCD PRKCSH PRKD1 PRKD3 PRKN PRKRIP1 PRMT9 PROCA1 PRR14L PRRC2A PRSS23 PRSS48 PRSS51 PRUNE1 PSD3 PSEN1 PSIP1 PSKH1 PSMA3 PSMB5 PSMD11 PSMD4 PSMD9 PSME4 PTAFR PTCD2 PTDSS1 PTDSS2 PTGDR2 PTGES3 PTH1R PTP4A2 PTPN18 PTPRJ PTPRK PUS1 PUS7 PVR PWWP3A PWWP3B PYM1 PYROXD1 QDPR QRICH1 QSOX1 QTMAN QTRT1 R3HDM2 R3HDM4 RAB11A RAB15 RAB1A RAB35 RAB3D RAB40C RAB5C RAB7B RAB8B RABEP1 RABEPK RABL6 RAD51D RADIL RALGPS1 RAMP1 RANBP10 RANGAP1 RAPGEF2 RAPGEF3 RARB RARRES1 RASA1 RASGRP1 RASGRP3 RASL11A RASSF1 RAVER1 RBFOX1 RBIS RBKS RBM24 RBM41 RBM47 RBM4B RBM6 RBP2 RBPJ RCBTB2 RCC1 RCC1L RCCD1 RCN2 RCOR3 REC114 RECK REDIC1 RELL1 RESF1 RETREG1 REXO1 RFC1 RFX7 RFX8 RGL3 RGL4 RGMA RGS17 RGS4 RGS5 RGS7BP RHBDD1 RHBDF2 RHBDL2 RHD RHOT1 RHPN2 RIC1 RIN2 RMND5B RNF115 RNF125 RNF144B RNF149 RNF157 RNF169 RNF180 RNF212B RNF215 RNF31 RNF32 RNF4 RNLS RNPS1 ROBO1 RPA3 RPE RPL10 RPL10A RPL11 RPL12 RPL18 RPL19 RPL21 RPL23 RPL24 RPL26 RPL27 RPL27A RPL29 RPL30 RPL35A RPL36AL RPL3L RPL41 RPL7A RPS10 RPS10-NUDT3 RPS12 RPS13 RPS14 RPS15 RPS15A RPS16 RPS17 RPS18 RPS2 RPS20 RPS21 RPS23 RPS25 RPS26 RPS27 RPS27A RPS28 RPS3A RPS6KA4 RPS6KB1 RPS7 RRAD RRAGD RRM2B RRP12 RSL1D1 RTF1 RUNX1T1 RUVBL2 RXRA RYR2 S100A1 S100A6 S100PBP SAE1 SAFB2 SAMD1 SAMHD1 SAP25 SAP30BP SART1 SAXO2 SCAMP2 SCARB1 SCARB2 SCARF2 SCIMP SCLT1 SCN4B SCN9A SCOC SCP2 SCRG1 SCUBE3 SEC11A SEC14L2 SEC16A SEC22B SECISBP2 SELENOK SELENOM SEMA4B SEMA4G SENP3 SENP7 SEPTIN7 SERINC1 SERINC3 SERPINB1 SERPINI1 SETD1B SF3A1 SF3A2 SF3A3 SFMBT2 SFRP1 SFRP4 SFTPD SFXN2 SGCD SGCE SGIP1 SGK1 SGK2 SH3BP2 SH3GL1 SH3RF2 SH3TC1 SHOC1 SIGLEC1 SIPA1L3 SKA2 SKI SLBP SLC11A1 SLC12A2 SLC12A9 SLC13A4 SLC15A2 SLC16A10 SLC16A3 SLC16A4 SLC17A5 SLC18A2 SLC19A2 SLC1A2 SLC1A3 SLC24A1 SLC24A3 SLC25A18 SLC25A27 SLC25A37 SLC25A4 SLC25A42 SLC25A43 SLC26A5 SLC27A1 SLC27A4 SLC28A2 SLC29A2 SLC30A4 SLC31A2 SLC35F4 SLC38A10 SLC38A2 SLC38A4 SLC39A11 SLC39A14 SLC3A1 SLC41A1 SLC43A3 SLC46A3 SLC49A4 SLC4A3 SLC4A4 SLC51A SLC51B SLC5A1 SLC5A9 SLC60A2 SLC6A1 SLC7A6 SLC7A8 SLC8B1 SLC9A9 SLC9B1 SLC9D1 SLCO1C1 SLCO2B1 SLCO3A1 SLK SLTM SMARCA4 SMARCB1 SMARCD2 SMARCD3 SMDT1 SMG1 SMG5 SMG7 SMIM18 SMIM19 SMIM26 SMIM7 SMPD4 SMTNL2 SMYD1 SNAP29 SNAPC3 SNCAIP SNRNP70 SNRPD1 SNTA1 SNTB1 SNTG1 SNTG2 SNX1 SNX10 SNX6 SNX8 SOD3 SOX10 SOX13 SPA17 SPACA5 SPAG16 SPARC SPATA1 SPATA21 SPATA22 SPC25 SPCS1 SPCS3 SPDYA SPDYE1 SPDYE21 SPDYE3 SPDYE5 SPEF2 SPEN SPG7 SPHKAP SPI1 SPINDOC SPINK9 SPMIP2 SPRED1 SPRYD7 SPSB1 SPTB SRCAP SREBF1 SRGAP3 SRGN SRI SRL SRP14 SRP68 SRPRA SRPX SRSF12 SSBP2 SSPN SSR4 ST3GAL1 ST3GAL2 ST3GAL4 ST6GALNAC3 ST8SIA1 STAB1 STAMBPL1 STARD7 STAT2 STAT3 STAU1 STEAP4 STIM1 STIM2 STING1 STIP1 STK11 STK17B STK25 STK3 STK38 STK40 STOX1 STRADB STRIP2 STRN4 STUM STX19 STX5 STXBP5 STXBP5L STYXL1 SUGP1 SUGP2 SULT1C4 SUMO2 SURF1 SUZ12 SV2B SVEP1 SYBU SYDE2 SYK SYNC SYNE1 SYNE3 SYNJ2 SYPL1 SYT17 SYT2 SYTL2 SYTL3 SYTL4 SZRD1 TADA2A TAF12 TAF4 TAF8 TAFA2 TANGO2 TANGO6 TBC1D1 TBC1D14 TBC1D19 TBC1D25 TBC1D32 TBCB TBCD TBL1X TBP TBX20 TBX3 TBX5 TBXAS1 TC2N TCAIM TCEAL3 TCEAL4 TCF25 TCF4 TCF7 TCOF1 TDRD10 TEAD2 TEAD3 TEAD4 TEC TENM2 TENM3 TENT4B TENT5A TEP1 TES TEX9 TFEC TGFB2 TGFBR3 TGIF1 TGIF2 THAP4 THBS4 THOP1 THRA THRAP3 THUMPD2 THY1 TIAM1 TICAM1 TIMP3 TJP2 TLCD2 TLE2 TLR2 TM4SF1 TM6SF1 TMCO1 TMCO6 TMED4 TMED7 TMEFF2 TMEM106A TMEM109 TMEM11 TMEM120B TMEM143 TMEM144 TMEM167B TMEM178B TMEM182 TMEM184B TMEM184C TMEM192 TMEM200C TMEM214 TMEM232 TMEM237 TMEM255B TMEM266 TMEM35B TMEM38A TMEM39B TMEM47 TMEM51 TMEM98 TMOD1 TMOD3 TMPRSS11D TMT1A TMTC2 TNFRSF1B TNK2 TNKS TNNC1 TNNI3K TNNT2 TNPO1 TNRC6B TNS2 TNXB TOB2 TOLLIP TOMM7 TOP2B TOX TP53TG5 TP63 TPCN2 TPD52L2 TPGS2 TPM1 TPO TPP2 TPPP3 TPRG1 TPRN TPT1 TRAF2 TRAP1 TRAPPC6A TRIM13 TRIM14 TRIM17 TRIM23 TRIM38 TRIM5 TRIM54 TRIM56 TRIM62 TRIM63 TRIP10 TRMT1 TRMT9B TRNP1 TRNT1 TRPA1 TRPC4AP TRPC6 TRPM2 TRPM3 TRPM7 TRPV1 TSBP1 TSC22D3 TSC22D4 TSHR TSLIG1 TSPAN16 TSPAN17 TSPAN18 TSR2 TTC12 TTC14 TTC38 TTC7B TTC8 TTPAL TUB TUBB4A TUBGCP2 TUSC3 TVP23C TXK TXNL1 TYK2 U2AF2 UBA52 UBALD1 UBALD2 UBAP2 UBASH3B UBB UBE2D2 UBE2E3 UBE2G1 UBE2I UBE2J2 UBE2K UBE2L3 UBE2V2 UBL5 UBN1 UBOX5 UBQLN4 UBTD2 UBXN11 UBXN2A UEVLD UFL1 UFSP2 UGT2B4 ULK1 UNC13D UNC45B UNC50 UNC5C UPP2 UPRT UQCRB UQCRQ USH2A USHBP1 USP25 USP3 USP36 USP45 UTP23 UTP4 UTRN VAMP2 VAMP4 VARS2 VASP VAV1 VAX2 VCPKMT VEPH1 VGLL3 VHL VIM VIT VPS16 VPS53 VRK3 VSIG10 VSIG10L2 VTI1B VWF WASF2 WASHC3 WDFY3 WDPCP WDR13 WDR17 WDR20 WDR37 WDR4 WDR41 WDR45B WDR5 WDR6 WDR81 WDR82 WDTC1 WIPF2 WIPI2 WNK1 WNK2 WTIP XKR6 XPO7 XRCC6 YAF2 YIF1B YLPM1 YWHAE YWHAG YY1 YY1AP1 ZBED4 ZBTB14 ZBTB16 ZBTB20 ZBTB35 ZBTB4 ZBTB7A ZBTB7B ZBTB8A ZC2HC1C ZC3H12B ZC3H7B ZC3HC1 ZCCHC24 ZCCHC8 ZDHHC21 ZEB1 ZFAND5 ZFPM2 ZFYVE1 ZGPAT ZKSCAN5 ZMAT4 ZMIZ1 ZMYM1 ZNF10 ZNF142 ZNF143 ZNF154 ZNF189 ZNF197 ZNF213 ZNF215 ZNF28 ZNF280D ZNF284 ZNF302 ZNF326 ZNF334 ZNF341 ZNF343 ZNF346 ZNF347 ZNF358 ZNF362 ZNF383 ZNF385D ZNF438 ZNF441 ZNF48 ZNF483 ZNF500 ZNF512B ZNF519 ZNF540 ZNF562 ZNF565 ZNF600 ZNF618 ZNF623 ZNF641 ZNF652 ZNF676 ZNF707 ZNF727 ZNF736 ZNF780B ZNF787 ZNF791 ZNF808 ZNF814 ZNRF1 ZNRF3 ZRANB1

Column: 41421_2022_490_MOESM11_ESM.xlsx-SMC-gene
Caption: differential expression was supported by pseudobulk RNA-seq analysis (adjusted P-value < 0.05, Supplementary Table **S10**)  Table S10
Genes (685): ABL1 ABLIM1 ABR ACACA ACADL ACKR3 ACSS2 ACTA1 ACTC1 ADAMTSL3 ADGRB3 ADGRL3 ADORA2B ADPRHL1 AFF2 AGBL4 AGO2 AGT AHNAK AKAP8L ALDH1L1 ALPK2 ALPK3 AMZ1 ANAPC16 ANGPT2 ANGPTL2 ANKFY1 ANKRD1 ANKUB1 ANOS1 AOC3 AP2A2 AP3D1 AP3M2 APH1B APOE AQP7 ARFGEF2 ARHGAP15 ARHGAP23 ARHGAP29 ARHGAP44 ARHGAP6 ARHGEF18 ARL1 ARPC1A ASAP2 ASPN ASTN1 ATAD3B ATP5IF1 ATP6V1D B2M B4GALNT3 BANP BCAS3 BCAT2 BCL6 BCR BGN BMPR1B BRF1 BTBD2 C11orf65 C1QTNF7 CACNA2D1 CAMK2N1 CAMTA2 CARMIL1 CASTOR2 CAT CBR4 CC2D2A CCDC102B CCDC171 CCDC196 CCDC28B CCDC85B CCN5 CCNC CD248 CD302 CD44 CD59 CD63 CD9 CDC14B CDC40 CDH12 CEBPZOS CELF1 CEMIP CENPP CEP85L CHCHD2 CHP1 CILK1 CIP2A CLIP1 CLN5 CMIP CMSS1 COL10A1 COL5A2 COLEC12 COPE COPS8 CORIN CORO6 COX4I1 COX5B COX6A1 COX7A1 COX7A2 COX7C COX8A COXFA4 COXFA4L2 CPE CPED1 CPM CRK CRMP1 CRYAB CSAD CSDC2 CST3 CTNND2 CTSL CUX1 CX3CL1 CXCL12 CYFIP2 CYSLTR2 DACH1 DAP3 DCAF12 DCAKD DDB2 DEAF1 DEK DENND2A DENND3 DIAPH2 DIP2B DLC1 DMPK DMWD DNAJC5 DNAJC6 DNM2 DOCK5 DOK5 DPYD DRC2 DYNC1H1 DYNC2H1 EDNRA EEF1A1 EEF2 EEF2K EFCAB5 EFHC1 EFHD1 EGFLAM EGR1 EIF1 EIF1B ELAPOR2 ELF1 ELL2 ELMO1 ELMOD2 ENC1 ENOX1 EPB41L2 EPB41L4A EPHA3 EPHX1 ERAP1 ERCC6L ESR2 EVI2B EYS F10 F13A1 FAM107B FAM222B FAM3C FANCL FAR2 FAU FBXO17 FBXO46 FGD4 FGF12 FGFR1 FHL2 FKBP5 FMN1 FOXK1 FOXK2 FOXP4 FRK FRMD3 FRMD4B FSD2 FSIP1 FSIP2 FTH1 FTL FXYD6 FZD4 GAB2 GALNT17 GALNTL6 GAPDH GBP2 GBX1 GCA GCC2 GDAP1 GEN1 GGCX GGT5 GJA5 GLDN GLIPR1L1 GLYATL2 GMPR GNG7 GPBP1L1 GPSM2 GRAMD1B GRIA1 GRIA3 GRIK1 GRIN2A GSTK1 GTF2IRD1 GUCY1A1 GUCY1A2 H3-3B HACD1 HECTD4 HES4 HEYL HGF HIF3A HIGD1B HLA-A HLA-B HLA-C HMGCLL1 HMGN2 HNMT HS6ST3 HSP90AB1 HTRA1 IDS IFITM3 IGFBP7 IGSF9B IL7 ILF3 IMMP2L INPP5F INSL6 INSYN2A INTS3 INTS6L IP6K3 IQGAP2 ITCH ITGA9 ITGB1 ITIH5 ITM2B ITM2C ITPRID1 JADE1 JAKMIP2 JPH2 JUN KCND3 KCNIP2 KCNN2 KDM4B KIAA0232 KIAA1328 KIF1C KIFC2 KLHL25 KPNA5 LAMA4 LCA5L LDB3 LGMN LGR6 LHFPL6 LIN52 LIN9 LPP LRRC32 LRRC37A2 LRRC8B LRRC8C LRRN3 LRTM1 MAML2 MAN1C1 MAOA MAP2K6 MAPK10 MAPK8IP3 MARK2 MATN2 MAU2 MAVS MB MBD3 MCRIP1 MED12L MEF2C MERTK MFAP4 MFSD6 MGP MGST3 MMP16 MOB3A MPC1 MPP3 MPPED2 MRC1 MRPL16 MRPL32 MRPS9 MTBP MTERF1 MTSS1 MTUS2 MXD4 MYBPC3 MYH14 MYH15 MYH6 MYH7B MYL12A MYL2 MYLK3 MYO18B MYO1B MYO1F MYO9B MYOM3 NAA11 NACC2 NASP NBPF26 NCAM1 NCAM2 NCKAP5 NCOA3 NDE1 NDRG3 NDST1 NDUFA1 NDUFB10 NDUFV3 NECAB1 NEDD9 NEGR1 NEXN NGF NHSL2 NIPA1 NME3 NME9 NMNAT1 NMT1 NNMT NPAS2 NPLOC4 NPPB NR3C1 NR3C2 NREP NRG3 NRP1 NRXN1 NRXN3 NSD1 NT5DC3 NUDT4 NUP98 NXN OAF OBSCN OCA2 OGDH OGN OSBPL6 PACRG PACSIN2 PALLD PAPSS1 PARD6B PARM1 PARVB PCOLCE2 PCYOX1 PDCD1LG2 PDE1A PDE4DIP PDE7B PDK3 PDLIM3 PDLIM7 PDPK1 PELI1 PELI2 PGCKA1 PHACTR1 PHYHIPL PIK3R1 PIK3R5 PIP5K1C PKD1 PKIG PKNOX1 PKP2 PLAT PLCB1 PLCB4 PLD3 PLEC PLOD1 PLXDC1 PLXNB1 POLE PPARGC1A PPFIBP2 PPID PPM1E PPP1CB PPP1R13B PPP6R2 PPWD1 PRDM16 PRKD2 PRKG1 PROCR PRR12 PRSS23 PSMD9 PSME4 PTGER3 PTH1R PTN PTPN11 PTPN9 PTPRJ PTPRK PTPRS PWWP2A RAB11A RAB43 RAMP1 RANBP3L RANGAP1 RAPGEF1 RBFOX1 RBM20 RBM47 RBM4B RELL1 REV3L RGL3 RGS5 RGS6 RHD RHOA RHOBTB1 RILPL1 RIPOR2 RNF4 RORA RPA3 RPL10 RPL10A RPL11 RPL12 RPL13 RPL13A RPL15 RPL18 RPL23 RPL24 RPL26 RPL27A RPL3 RPL30 RPL32 RPL34 RPL35 RPL35A RPL37A RPL41 RPL6 RPL8 RPL9 RPLP1 RPS12 RPS13 RPS14 RPS15 RPS15A RPS16 RPS18 RPS19 RPS2 RPS20 RPS23 RPS24 RPS27 RPS27A RPS28 RPS3A RPS4X RPS5 RPS7 RPS8 RUSC2 RXRA S100A1 S100A6 SAMD5 SAMHD1 SCD5 SCIMP SCN4B SCN5A SCRG1 SCUBE3 SEC14L2 SEMA5A SEMA5B SEPTIN11 SEPTIN7 SERINC1 SERINC3 SERPINE1 SH3BP5 SH3KBP1 SHB SHOC1 SIPA1L2 SIPA1L3 SLC12A2 SLC16A12 SLC16A4 SLC17A5 SLC20A2 SLC22A23 SLC38A1 SLC39A11 SLC39A14 SLC43A3 SLC44A2 SLC45A4 SLC4A3 SLC67A1 SLC7A6 SLC7A8 SLC9B1 SLCO3A1 SMG1 SMYD1 SMYD3 SNTB1 SNX1 SOBP SORT1 SPARC SPDYA SPDYE21 SPEF2 SPEG SPHKAP SPINT2 SPRED1 SPTAN1 SPTB SRL SRSF7 SSR4 STAMBPL1 STARD4 STOM STRADB STXBP6 SUSD5 SYN3 SYT2 SYTL2 TAC4 TAF12 TAF1B TBC1D16 TBC1D19 TCAIM TCEAL4 TCF20 TCF4 TCF7 TENT4B THBS4 TIMP1 TJP2 TMEM144 TMEM248 TNFRSF19 TNNC1 TNNI3 TNNI3K TNRC18 TNS2 TOB2 TOM1L2 TOMM7 TPT1 TRABD2B TRIM36 TRIO TRIP10 TRPA1 TRUB2 TSC22D1 TSPAN5 TTBK2 TWSG1 TXNRD1 TZMP1 UBA52 UBAP2 UBB UBC UBE2L3 UBE2R2 UBE2V2 UBL5 UBOX5 UEVLD UFL1 UHRF2 UNC45B UPRT UQCR10 UQCRB UQCRQ URGCP URI1 USP3 VIM VPS45 VSTM4 WBP1L WDR20 XIAP ZBTB16 ZBTB20 ZBTB47 ZCCHC2 ZER1 ZFR ZFYVE1 ZNF213 ZNF302 ZNF441 ZNF519 ZNF573 ZNF587B ZNF611

Column: 41421_2022_490_MOESM11_ESM.xlsx-Neuronal-gene
Caption: differential expression was supported by pseudobulk RNA-seq analysis (adjusted P-value < 0.05, Supplementary Table **S10**)  Table S10
Genes (491): ABCG2 ABLIM1 ABR ACACB ACOT7 ACTA1 ADAMTS8 ADAP2 ADCY5 ADCY9 ADGRB3 ADGRG2 ADGRG6 ADIPOR2 ADPRHL1 AHNAK AK5 AKAP12 AKAP19 AKAP8L ALCAM ALDH1A1 ALPK2 ANAPC16 ANGPTL1 ANGPTL7 ANKFY1 ANKRD10 ANKRD11 ANKRD33B ANKS1B ANKUB1 ANTXR1 ANXA1 AP1S2 AP2A1 AP2A2 APBB2 APCDD1 APLP2 AQP7 ARHGAP20 ARHGAP26 ARHGAP32 ARHGAP42 ARHGEF6 ARMCX4 ARMH3 ART3 ASAP1 ATP2A2 ATP2B1 B2M B4GALT6 BANP BBS9 BCL2L14 BCL6 BCR BICD1 BIRC3 BMPR1B BNIP3L BTBD2 C1QL1 CA1 CA3 CACNA2D3 CACNB2 CALM1 CAPZB CASTOR2 CATSPER2 CBLB CC2D2A CCDC126 CCDC141 CCDC18 CCDC3 CD44 CD59 CD81 CDH12 CDH6 CDK14 CDKAL1 CDYL CEMIP CEP350 CEP85L CGGBP1 CHPT1 CHRM2 CHST3 CIT CLDN11 CLEC16A CLIC4 CLMN COLEC12 COXFA4 CPM CPQ CRMP1 CRYAB CSGALNACT1 CTNNA3 CTNNB1 CTSC CUX1 CYP27C1 DAP3 DDI2 DGKG DGLUCY DHTKD1 DIXDC1 DLEU7 DMWD DNAJC5 DNMBP DNMT1 DOK6 ECSIT EDA EDNRB EFCAB13 EFR3B EGFLAM EGFR EHBP1 EIF1 ELL2 ELMO1 ELN EPB41L2 EPHA7 EPS15L1 ERBB3 ERBB4 EXT1 EZR F13A1 FAM13B FBXO32 FBXO34 FBXO40 FBXO42 FGD4 FGF12 FHL2 FKBP5 FMN1 FMNL3 FOXD3 FOXN3 FOXO1 FRAS1 FRMD4B FSD2 FTL GABRA2 GALNT18 GATAD2B GBP2 GIT2 GLDN GLI3 GNB1 GNG2 GPSM1 GPSM2 GPT2 GRAMD1B GRID2 GRIK2 GRIK3 GSE1 GSTK1 GTF2IRD1 GTPBP6 GULP1 H3-3B HAND2 HDAC9 HES1 HIBCH HIF3A HIP1 HIPK2 HIPK3 HIVEP3 HK1 HLA-C HMCN1 HMGA2 HSP90AB1 HSPG2 HYCC1 IFITM3 IFNGR2 IFT122 IGFBP5 IGFBP7 IKZF2 IL15 IL1RAPL2 IL7 IMMP2L INPP5A INSC INSR INSYN2A IP6K3 IRS1 ITGA1 ITM2B ITM2C JHY KCNH8 KCNQ5 KDM4B KHDRBS3 KIAA0513 KIAA1755 KIF13B KIF3C KLF15 KLF7 KYAT1 LAMA2 LAMA4 LARP4 LDB3 LENG8 LGI4 LHFPL6 LMNA LONRF1 LPP LRP1B LRP6 LRRC2 LRRC4C LRRC8A LRRN1 LRRTM4 LTBP2 LTBP4 MAK MAML3 MAN2A1 MAP2 MAPK1 MARVELD1 MAU2 MEF2C MEGF10 MFAP3L MFSD6 MGRN1 MMAB MOB3A MPZ MSI2 MTSS1 MTUS2 MYBPC3 MYH11 MYH7B MYL12A MYL2 MYLK3 MYO18B MYO1E MYOM1 NAV2 NBEA NBPF26 NCAM1 NCEH1 NEBL NEURL1 NEXN NFATC2 NFIC NIBAN2 NOX4 NPAS2 NPTX2 NR1D2 NR3C1 NRG1 NRG3 NRP1 NRXN1 NT5DC3 NTM NTN4 NTNG1 OBSCN OGDH OGFRL1 OLFML2A OXR1 PACSIN2 PALLD PARD3 PARVB PCDH1 PCDH9 PDE3A PDE4D PDE5A PDZD2 PER3 PGS1 PHACTR1 PHACTR4 PHC2 PHIP PIP5K1B PIP5K1C PJA2 PKD1L1 PKNOX1 PLA2G5 PLCE1 PLCL1 PLCL2 PLCXD3 PLP1 PLXDC2 PNPLA6 POPDC2 PPARG PPARGC1A PPFIBP1 PPM1B PPP1R13B PPP1R9A PPP5C PREP PRICKLE2 PRKAG2 PRKG1 PRKX PRMT2 PRNP PRSS23 PTPRJ PTPRS PTPRZ1 RAB10 RAB11FIP3 RAB8B RABL6 RARRES2 RASGEF1C RASSF3 RASSF4 RBFOX1 RBM26 RBM47 RBMS1 RBPJ RCAN2 RELN RERG RGMB RGS12 RHBDF1 RHOBTB3 RHOJ RILPL1 RNF130 RNF180 RPGR RPL10 RPL41 RPLP1 RPS18 RRAS2 RUNX2 RXRA S100B SAFB2 SAMD5 SAMHD1 SECISBP2L SEMA4B SESN1 SFMBT2 SFXN2 SGCE SH2B1 SH3RF1 SHOC1 SIPA1L3 SKI SLC1A3 SLC39A11 SLC44A2 SMARCA5 SNCA SORT1 SOX6 SPARC SPATA22 SPATA6 SPHKAP SPRED1 SREBF1 SREBF2 SRL SRPK2 SSH2 ST3GAL6 ST6GALNAC3 STK32A SUCO SYN3 SYNE3 SYTL4 TACC1 TBC1D32 TBC1D8 TBX20 TCEAL4 TCF7L2 TECRL TENM2 TFAP2A TGFB2 TGFBR3 THRB TIMP3 TLN2 TMEM120B TMEM132B TMEM176A TMEM176B TMEM71 TMEM87B TMOD2 TMTC1 TNNI3K TNNT2 TNS1 TOB2 TOM1L2 TPCN1 TRIO TRPM3 TRPV5 TSBP1 TSC22D3 TSPAN11 TSPAN14 TSPAN7 TTC39B TTN TVP23C TXLNB UBB UBE2I UBE2K UBE4B UBN1 USP53 VIM VKORC1L1 WASF2 WDR64 WIPI1 WNK2 XIAP XKR4 XXYLT1 ZBTB16 ZBTB20 ZBTB7A ZDHHC21 ZEB1 ZEB2 ZER1 ZHX3 ZNF189 ZNF521 ZNF611 ZNF652

Column: 41421_2022_490_MOESM12_ESM.xlsx-Fibroblast_Regulon_Activity-Unnamed_1
Caption: from HCM (adjusted P-value < 0.05, Wilcoxon rank-sum test; Supplementary Fig. S5 and Table **S11**)  Table S11
Genes (257): ABL1 ACO1 ADARB1 AR ARID3A ATF1 ATF2 ATF6 ATF6B ATF7 ATOH8 BACH1 BACH2 BCL6 BCLAF1 BDP1 BHLHE40 BHLHE41 BPTF BRCA1 BRF1 CEBPB CEBPD CEBPG CHD2 CLOCK CREB1 CREB3L1 CREB3L2 CREB5 CREBZF CREM CTCF CUX1 DBP E2F4 E2F6 EGR1 ELF1 ELK1 ELK3 ELK4 EP300 ERG ESRRA ETS1 ETV1 ETV3 ETV4 ETV5 ETV6 EZH2 FLI1 FOS FOSL2 FOXC2 FOXJ2 FOXJ3 FOXK1 FOXL1 FOXN3 FOXO1 FOXO3 FOXO6 FOXP1 FOXP2 GABPA GABPB1 GATA4 GATA6 GLIS2 GMEB2 GTF2A1 GTF2F1 HBP1 HCFC1 HDAC2 HES4 HIC1 HINFP HLF HMGB2 HMGN3 HNRNPLL HOMEZ HSF1 IRF1 IRF2 IRF3 IRF9 IRX3 JDP2 JUN JUNB JUND KDM2B KDM5A KDM5B KLF10 KLF12 KLF13 KLF15 KLF2 KLF3 KLF6 KLF8 LEF1 LMX1A MAFB MAFG MAFK MAP4K2 MAX MAZ MECOM MEF2A MEF2B MEF2C MEF2D MEIS2 MTA3 MXI1 MYEF2 NELFE NFATC1 NFATC2 NFIB NFIC NFKB1 NFKB2 NFYA NFYB NFYC NPDC1 NR1D1 NR1H2 NR2C1 NR2C2 NR2F2 NR2F6 NR3C1 NRF1 OVOL2 PATZ1 PAX8 PBX1 PBX3 PHF8 PKNOX1 PKNOX2 PML POLR2A POLR3G POU2F1 PPARA PPARD PPARG PRRX2 PUM3 RAD21 RARA RARG RB1 RBBP5 RCOR1 REL RELA RELB REST RFX2 RORA RREB1 RUNX2 RXRA SETBP1 SETDB1 SIN3A SMAD1 SMAD5 SMARCA4 SMC3 SOX13 SOX5 SOX6 SOX9 SP1 SP2 SP3 SP4 SREBF1 SREBF2 STAT1 STAT2 STAT3 STAU2 SUPT20H SUZ12 TAF1 TAF7 TBL1XR1 TBP TBX15 TBX18 TCF21 TCF3 TCF4 TCF7L1 TCF7L2 TEAD1 TEAD2 TEF TF TFDP1 TGIF1 TGIF2 TP53 TP63 TPI1 TRPS1 TWIST2 UBTF USF2 VEZF1 XBP1 XRCC4 YEATS4 YY1 ZBTB17 ZBTB18 ZBTB7A ZCCHC14 ZEB1 ZFHX2 ZKSCAN8 ZMIZ1 ZNF121 ZNF143 ZNF16 ZNF182 ZNF229 ZNF23 ZNF26 ZNF263 ZNF274 ZNF333 ZNF362 ZNF441 ZNF454 ZNF471 ZNF502 ZNF549 ZNF697 ZNF785 ZNF79 ZNF84 ZNF91 ZSCAN21

Column: 41421_2022_490_MOESM12_ESM.xlsx-Fibroblast_Regulon_Target-Unnamed_0
Caption: from HCM (adjusted P-value < 0.05, Wilcoxon rank-sum test; Supplementary Fig. S5 and Table **S11**)  Table S11
Genes (359): ABL1 ACO1 ADARB1 AR ARID3A ASPSCR1 ATF1 ATF2 ATF6 ATF6B ATF7 ATOH8 BACH1 BACH2 BCL6 BCLAF1 BDP1 BHLHE40 BHLHE41 BMAL1 BPTF BRCA1 BRF1 CARF CAT CBX3 CEBPB CEBPD CEBPG CERS5 CHD1 CHD2 CLOCK CPSF4 CREB1 CREB3L1 CREB3L2 CREB5 CREBZF CREM CTCF CUX1 DBP DDIT3 E2F4 E2F6 EGR1 ELF1 ELF2 ELF4 ELK1 ELK3 ELK4 EP300 ERF ERG ESR2 ESRRA ETS1 ETS2 ETV1 ETV3 ETV4 ETV5 ETV6 EZH2 FLI1 FOS FOSL2 FOXC1 FOXC2 FOXJ2 FOXJ3 FOXK1 FOXL1 FOXN2 FOXN3 FOXO1 FOXO3 FOXO6 FOXP1 FOXP2 GABPA GABPB1 GATA4 GATA6 GLIS2 GMEB1 GMEB2 GTF2A1 GTF2B GTF2F1 GTF3C2 HBP1 HCFC1 HDAC2 HES1 HES4 HIC1 HIF3A HINFP HIVEP2 HLF HMGB2 HMGN3 HNRNPLL HOMEZ HOXB2 HSF1 IRF1 IRF2 IRF3 IRF9 IRX3 JDP2 JUN JUNB JUND KDM2B KDM5A KDM5B KLF10 KLF12 KLF13 KLF15 KLF2 KLF3 KLF6 KLF8 LEF1 LMX1A LMX1B MAFB MAFG MAFK MAP4K2 MAX MAZ MBD4 MECOM MED30 MEF2A MEF2B MEF2C MEF2D MEIS1 MEIS2 MEIS3 MLX MNT MRPL2 MSI2 MTA3 MTF1 MXD1 MXI1 MYEF2 NELFE NFATC1 NFATC2 NFATC3 NFE2L1 NFIA NFIB NFIC NFKB1 NFKB2 NFYA NFYB NFYC NPDC1 NR1D1 NR1D2 NR1H2 NR1H3 NR2C1 NR2C2 NR2F2 NR2F6 NR3C1 NR4A2 NRF1 OSR2 OVOL2 PATZ1 PAX8 PBX1 PBX3 PGR PHF8 PKNOX1 PKNOX2 PML POLE4 POLR2A POLR3A POLR3G POU2F1 PPARA PPARD PPARG PRRX2 PUM3 RAB14 RAB2A RAD21 RARA RARG RB1 RBBP5 RCOR1 REL RELA RELB REST RFX2 RFX8 RFXAP RORA RREB1 RUNX1 RUNX2 RXRA RXRB SETBP1 SETDB1 SIN3A SMAD1 SMAD2 SMAD5 SMARCA1 SMARCA4 SMARCA5 SMARCC2 SMC3 SOX13 SOX5 SOX6 SOX9 SP1 SP2 SP3 SP4 SREBF1 SREBF2 STAT1 STAT2 STAT3 STAT4 STAT5A STAT6 STAU2 SUPT20H SUZ12 TAF1 TAF7 TBL1XR1 TBP TBX15 TBX18 TBX20 TBX5 TCF21 TCF3 TCF4 TCF7 TCF7L1 TCF7L2 TEAD1 TEAD2 TEF TF TFDP1 TFEB TGIF1 TGIF2 TMEM33 TP53 TP63 TPI1 TRIM24 TRPS1 TSNAX TWIST2 UBTF USF2 VEZF1 XBP1 XRCC4 YEATS4 YY1 ZBTB17 ZBTB18 ZBTB26 ZBTB37 ZBTB7A ZCCHC14 ZEB1 ZFHX2 ZFP64 ZKSCAN8 ZMIZ1 ZNF10 ZNF121 ZNF124 ZNF135 ZNF143 ZNF16 ZNF182 ZNF195 ZNF2 ZNF217 ZNF227 ZNF229 ZNF23 ZNF26 ZNF263 ZNF274 ZNF286A ZNF287 ZNF333 ZNF341 ZNF362 ZNF398 ZNF410 ZNF429 ZNF43 ZNF430 ZNF441 ZNF454 ZNF471 ZNF502 ZNF527 ZNF528 ZNF549 ZNF559 ZNF565 ZNF566 ZNF568 ZNF596 ZNF611 ZNF658 ZNF667 ZNF675 ZNF680 ZNF69 ZNF697 ZNF70 ZNF713 ZNF740 ZNF780B ZNF785 ZNF79 ZNF821 ZNF84 ZNF85 ZNF91 ZSCAN12 ZSCAN21
